Paper: PMC7645755
Source: Rummagene, which extracts columns of genes from supplementary tables. Genes are given as human symbols even where the study used another organism, and not in the table's order.

Column: 41598_2020_76152_MOESM2_ESM.xlsx-Table_S5-Plasma_extracellular_vesicle_miRNAs_as_potential_biomarkers_of_superstimulatory_response_in_cattle
Caption: reads were mapped and the average proportion of annotated miRNAs was 6.5% (Supplementary Table **S1**)  Supplementary Tables
Genes (220): AAK1 ADIPOQ ADPGK AGFG2 ANKRD44 AP1G1 ARF3 ASPH ATOX1 ATP6AP2 ATP6V0D1 ATP6V1A AZIN1 B3GNT9 B4GALT6 BHLHE40 BICC1 BTBD3 CALM2 CBL CCND1 CCND2 CDC42SE2 CDIP1 CDK14 CDK8 CEMP1 CERS2 CFL2 CLOCK CLTC CNOT8 COL25A1 COL8A1 COPE CORO1C CPLX2 CPNE3 CRACR2B CREB5 CREBRF CRLF3 CRMP1 CSF3 CTBP2 CYRIA DDX5 EEF1AKMT3 EIF1AX EIF4EBP2 ELAVL1 EMP2 ENC1 ENPEP EPB41L2 EPB41L4B EPHA7 ERMP1 FAM222B FAM43B FAM91A1 FERMT1 FLVCR1 FNBP1L FNDC3B FOXG1 FOXJ3 GABARAPL1 GARNL3 GBA2 GBX2 GCH1 GDI1 GLCCI1 GLRA3 GPATCH2L GPD2 GPR12 GPR137C GPR173 GPR6 GRB2 GTF3C4 GXYLT1 HCAR2 HCAR3 HK1 HS6ST3 IRAG1 IRF8 ITPRIPL2 JMY KANK4 KCNA5 KCND3 KCNJ2 KCNJ6 KHDRBS3 KIAA0040 KIF3C KIRREL1 KLF12 KLF7 KLK9 LASP1 LCOR LDHAL6B LHX6 LHX9 MCHR1 MECOM MEIS1 MIEF1 MLXIP MMD MORN4 NCEH1 NDFIP2 NECAB1 NRIP3 NTNG1 OTOP3 PAX7 PCDH20 PDGFA PDGFB PDIK1L PFN2 PICALM PIK3C2A PLA2G4A PLD1 PLEKHO2 PPP1R15B PPP2R2A PPP3R2 PRDM9 PRKACB PSENEN PTBP1 PTP4A1 PTPRK QKI RAB5A RAP2C RASA1 RASSF2 RASSF5 RBM20 RBM8A RBMS1 RBMX RFFL RNF141 RYBP SEC61A1 SEPHS2 SEPTIN11 SFPQ SH3BGRL SH3BGRL3 SHISAL1 SIAH1 SLC23A2 SLC25A51 SLC39A9 SLC7A2 SMIM14 SMYD4 SNX27 SOBP SRSF10 STC2 STIMATE SYT1 SYT6 TADA1 TAGLN2 TFE3 TGFBR1 TLCD3A TM9SF3 TMEM135 TMEM170B TMEM236 TNFSF15 TNKS2 TPM3 TPM4 TSHZ3 TSPAN18 TTLL7 TXLNA UBE2G1 UBE2N UBE2QL1 UBXN7 USH1G VAMP2 VEGFA VSTM5 WARS2 WBP1L WDFY3 WDR31 WDR55 WTAP XXYLT1 YWHAZ ZBTB8A ZC3HAV1 ZC4H2 ZCCHC24 ZEB1 ZEB2 ZMAT3 ZNF280C ZNF3 ZNF436 ZNF660

Column: 41598_2020_76152_MOESM2_ESM.xlsx-Table_S5-Unnamed_4
Caption: reads were mapped and the average proportion of annotated miRNAs was 6.5% (Supplementary Table **S1**)  Supplementary Tables
Genes (38): ARPC3 ARX C1orf226 C4orf50 CLCN6 COTL1 CPN2 CYP3A5 EIF1AX FCHSD1 FIBIN GADD45A IKZF4 IL1RAP INAVA ITGA9 KDM2A LBR LILRA4 LRP4 MBD6 NBPF6 PIK3CB POU5F1B RADIL RMI2 RNF150 SAMD5 SF3A1 SH3BGR SNAI1 SYT6 TCF4 TSPYL2 UBAP2L VWA1 ZDHHC23 ZNF568

Column: 41598_2020_76152_MOESM2_ESM.xlsx-Table_S7-Plasma_extracellular_vesicle_miRNAs_as_potential_biomarkers_of_superstimulatory_response_in_cattle
Caption: reads were mapped and the average proportion of annotated miRNAs was 6.5% (Supplementary Table **S1**)  Supplementary Tables
Genes (44): ARHGEF10 BAZ2B BIRC6 BTBD3 C2orf69 CHIC1 CLOCK CROT DDIAS DYNC1LI2 FRS2 FZD3 GABRA1 GCFC2 GOT2 GPD2 HLF IQCJ-SCHIP1 JDP2 KLF7 KPNA4 LCOR LRCH1 MITF ONECUT2 PBX3 PBXIP1 PLEKHA3 PNISR PTBP1 RASL11B RERG ROCK2 SCHIP1 SELENOI SSX2IP TCF7L2 TPM4 TRIM44 UBN2 URI1 VASH2 VSX1 ZFP36L2

Column: 41598_2020_76152_MOESM2_ESM.xlsx-Table_S7-Unnamed_4
Caption: reads were mapped and the average proportion of annotated miRNAs was 6.5% (Supplementary Table **S1**)  Supplementary Tables
Genes (156): ABRAXAS2 AFDN AIF1L AKIRIN1 ANKRD13A ARID4B ASCL1 ASF1B BCL2L2 BMPR1A BORCS7 BTG2 BZW1 C11orf87 C19orf73 CALN1 CARM1 CCDC6 CCND2 CD86 CDK6 CDS1 CFAP20 CHAC1 CLK3 CNDP1 CNR1 CRTC3 CYP3A5 DCBLD2 DMTF1 DNAAF9 DNAJC13 DOLPP1 DUSP5 FDFT1 FOXK1 FOXM1 FRMPD4 FURIN FYCO1 GALNT13 GMEB1 GNAI3 GPD1L HAPLN1 HAPSTR1 HECTD2 HIVEP1 HMGB1 HTR4 IGSF11 IKZF4 IL1RAP IL33 JDP2 KIAA1328 KIF2A KLF12 L3MBTL4 LIF LPCAT1 LYPD5 MAFG MBD6 MBNL1 MCAM MCC MDN1 MRPS17 MXD3 MYCN NAPEPLD NCKAP1L NECTIN1 NECTIN3 NEU3 NOVA1 NUP62CL OPCML OTX2 PAG1 PAK5 PALM2AKAP2 PHF6 PHOX2B PIK3CB PIK3R1 PLPP6 PPP4R3B PURA RAB22A RAB6A RAB8A RHOBTB1 RHOBTB3 RNF111 RNF139 RSPO4 RUNX2 SAMD12 SAMD5 SCRT2 SDC4 SERP1 SETBP1 SGCZ SGMS2 SH3BP4 SH3GL1 SHOC2 SIRT1 SIX5 SKAP2 SLAIN1 SLC25A40 SLC35B3 SLC35F1 SLC35F5 SLC71A1 SLIT2 SNN SOCS6 SOX5 SPRED1 SRP19 SSR3 STAC2 SYT13 SYT3 TAF8 TMEM135 TMEM25 TMEM255A TMUB2 TOMM70 TOX3 TSHZ2 TSPAN3 TSPAN5 UBN2 UBP1 UNC13A USP32 USP6 VASH2 VAT1 VWA8 WDR82 WNT7A YWHAZ ZAR1L ZDHHC23 ZIC2 ZNF202 ZNF609
